Paper: PMC11289105
Gene lists read by software from the paper's tables and supplementary files (Rummagene). Names were converted to human gene symbols, whatever the organism studied; row order is not kept.

Column: 41398_2024_2982_MOESM1_ESM.docx-10-Alias
Genes (13): AFF2, AR, ATN1, ATXN1, ATXN3, ATXN7, CACNA1A, CNBP, DMPK, FMR1, FXN, HTT, TBP

Column: 41398_2024_2982_MOESM2_ESM.xlsx-Table_S8-Gene
Genes (21): BDH1, CEP19, DLG1, DYNLT2B, EXOC6, FBXO45, NCBP2, NRROS, PAK2, PCYT1A, PIGX, PIGZ, RNF168, SENP5, SLC51A, SMCO1, TFRC, TM4SF19, UBXN7, WDR53, ZDHHC19
